Paper: PMC9297641 (part 33 of 92)
Source: Rummagene, which extracts columns of genes from supplementary tables. Genes are given as human symbols even where the study used another organism, and not in the table's order.

Column: 12920_2022_1306_MOESM3_ESM.xlsx-GO_gene_sets_used_in_the_GSEA-Unnamed_80
Caption: Additional file 3. GO and KEGG gene sets used in the GSEA
Genes (1605): WAC, ERCC3, YTHDF2, CDKL3, WDR1, DYNC1LI2, CBR4, RGS4, RPS15A, SUCLG2, CFHR1, FANCE, CRTAM, SMARCA4, ABCB6, LARP1, TIMM8A, IL1RN, CNTNAP1, MAK, BDP1, CTCF, CTH, NUP107, IRF1, HSPA5, PDE8B, SMS, CHMP7, TRIP11, SATB2, SEMA4G, CHN1, EIF2AK3, FUCA1, PRKCD, STARD3NL, IFNG, MLYCD, IDH1, NAP1L1, EPHB3, WNT7A, RAD21, POLG, PTK2B, THBS1, ACADVL, SLC6A12, BRCA1, PDK3, HBG2, EPB41, SFI1, ARL2, ARRB1, COL18A1, WIPI1, CA2, LIMK1, HSD17B4, INPP4A, GPR18, CCND1, MTRR, BMPR2, ALPL, BCL6, GATAD2B, LEP, PRPF31, DYSF, NF2, MRPL17, MYO5B, SLC6A2, PTPN3, B3GALT6, BAK1, LMNA, C8G, PRDX1, FASLG, DMBT1, NUDT16L1, GNG8, SLC41A1, MKS1, DCHS1, KCNK6, AGPS, RGL2, RNF175, YY1, BCOR, IMPA2, DDI2, GHRL, FLI1, PDPK1, CTR9, PCYT1A, INTS1, USP21, CLDN6, INSR, MACF1, UROS, CDK5R1, COL9A1, NDUFB8, MKKS, GLS, TASP1, SULT2B1, CA4, ADD3, SBF2, SYF2, ATP6V1B2, OR11A1, TGFBR2, AGL, P4HB, HTR2A, ALG1, OSM, GATA1, RPS24, MAPK8IP2, APOA1, NDUFS8, RBM22, PECAM1, RASIP1, SMARCB1, DIO3, FOXI1, RPS6KA6, SLC5A2, DLX4, MPO, HBG1, VRK2, KRT6A, TRAF1, SHROOM4, PPP1R9A, JAK2, NOTCH2, TRPM7, RHOB, FBXL3, PRKACA, MTMR9, FBN1, MAP6D1, AP4S1, ERCC4, MKRN3, DNMT3A, TPI1, NR0B1, LMTK2, SIRT7, CALM2, GDF5, NOTCH1, LARP7, KPNA6, KRAS, GABRD, APAF1, PROKR2, GDAP1, NPBWR2, ARPC5L, TMEM38B, TWIST2, DVL1, PYGO2, ARID3A, ABCA3, AKAP4, DPM1, PPP3CA, SGSH, RUNX3, NGB, FBXO5, GBE1, TCF20, GNPTAB, ZFP36L1, PSMD1, ERCC8, IFI6, MLLT6, MAPK8IP1, LMAN1L, COL6A3, CRB2, PMPCA, HBE1, GRIK5, ANXA2, LAMA1, DCX, RNF43, KIF14, GRM4, RPUSD4, DDR1, SMARCAL1, ARNT, CCDC47, TIAM1, GAS1, RPL27, INS, TOE1, COX5A, C4A, PKIB, HLA-C, HSPG2, REST, CDH15, FZD3, EXTL2, PAK2, S100A9, ZBP1, ABL2, PTEN, FTO, EGFR, LYN, IFT172, ZW10, CREBBP, PORCN, SLC12A4, MDH1, MAPK1, SRP72, RPL13, EWSR1, DUSP5, P2RY6, APH1A, ATN1, TUBB3, BAP1, CYP4F11, TNF, DDX6, MRPL33, PAQR7, ANG, KIF13A, SIRT3, ZGPAT, SPAG1, GAL3ST3, KCNH2, CCNB2, EXOSC10, SREBF2, FABP5, HBA1, RPL10, GP1BA, SLPI, VPS33B, RTF1, HGD, AKT2, NCF1, PPP3CB, CLEC7A, WWOX, TNNI3, FOLR1, AHSG, CD274, ABCB9, IL4I1, RPS26, TGFA, CYP27A1, BLOC1S3, BUB3, SLC9A4, PIGA, TRIM8, PHOX2B, COL8A2, SLC9A1, THBS3, PRKAB2, LBR, CD63, NFYA, FLAD1, SET, RPL4, PLXNA3, FDPS, COX10, CASP10, KCNQ3, ERGIC1, PAFAH1B1, EIF2AK4, IL4R, ID2, RPS3, SEMA5A, SLC16A12, TBX22, APOL4, CACNG1, KBTBD2, IL12A, TRPC5, DVL2, LETM1, CUL3, MDM2, RGPD4, FABP2, C19orf12, FIP1L1, MORC2, IGF1R, CDC20, PPID, SPN, SMN1, ST14, NDEL1, G6PD, OTUD6B, APCS, CCBE1, ASAH1, PAPSS2, HADHA, SPECC1, QDPR, YWHAG, IL1B, KCNIP2, LZTR1, UBE3A, DENND1A, CD1D, COMT, SLAMF1, NAB1, LONP2, MME, OAZ1, CIB2, KIT, PKD2, S100Z, NBN, PSME4, POLR2A, POMT2, TPX2, STXBP1, CHAT, HCCS, CTLA4, KCNIP3, TRPC4, PBK, ABCB1, IL7, PCSK4, CD86, KLRK1, NDP, GMPPB, IDH2, AURKB, SULT1A3, EEF1A2, FBXW11, OSGEP, SLC11A1, FCGR2B, ITGB1BP1, NPR1, DFFA, CD47, MYO1E, HDAC1, TXN2, RIT1, ATP1A4, ACY1, CANX, TFIP11, TICAM2, SCNN1B, STAR, PEX1, E2F4, SCNN1A, PKP4, EPHA3, MAT2A, BID, MRPL11, PCSK5, GPR149, GLUD2, SESTD1, PCM1, UFM1, ATP1A1, PTPRC, ITSN2, IL5, MAGEA3, DOCK5, TGIF1, KCNN4, MSH2, APOM, CACNG4, NR1D1, SREBF1, ATP8B1, TGFB1, SLC25A3, AIRE, FOXC1, POLR3A, USP5, AHR, LTC4S, ERCC1, BSG, G6PC1, PLK4, OTX1, MTMR8, OTX2, BIRC3, ADCY6, TGFB1I1, EPHX2, COG4, STAT5B, PFKL, NMI, CLCNKB, ITGB2, HRAS, RAD51C, KRTAP5-7, OFD1, MBP, KIF7, STOX1, GSK3B, PFKFB3, TAF1, ACTN4, C3AR1, HBB, CD96, DTNBP1, PTK7, PEX7, BAG4, TYROBP, RBPMS2, USP9X, EPX, GBA1, KCNJ8, LTA, SKI, FZD2, ZBTB7B, IL26, SORL1, MRPS35, MYOT, PSMB9, DKK3, JMJD4, PSME1, ZNF703, MSX2, GNAI1, NDUFA1, NEK8, KCNMB3, UQCRH, B4GALT3, DACT1, SLC6A18, ABHD13, DRD5, PKHD1, MCPH1, STXBP4, DPH3, RMI1, PSMA4, NPPC, MMP9, DKC1, ECT2, COQ7, OTP, RNF168, NTRK1, RPL23A, PLA2G10, XPO1, FKRP, HCLS1, BBS4, CYP2R1, SLC35A2, NOVA2, RUFY3, MEF2C, NHERF1, SYTL2, SMCHD1, GRIK2, PTPRS, VPS35, PEX19, RUNX1, COL2A1, RBM10, KDR, SEMA3E, MMP1, SORBS2, FLRT2, ZNRF2, PSMF1, PRKRIP1, SCO2, BGLAP, GABRG3, CIC, SCN10A, NDUFV2, MGP, FANCA, GNG4, LGALS9, HSP90B1, MDC1, GABRA6, TOP1, DGAT1, MKRN2, LRRK2, SDHD, PRKAR1A, SCN1B, TARDBP, DHH, GRIN1, PURA, RAB5A, CIITA, PAK3, BRAF, TSEN2, MTHFD2L, HS3ST3A1, ASPH, ACVR1B, TIE1, EPB41L3, MAPK11, TARBP2, LTF, MEFV, STXBP2, RPL31, ALK, BLM, PRKAA1, PODXL, TRIO, LZTFL1, IFNGR1, PIK3CA, TRIM32, DCTN5, PTK2, HDAC3, TPH1, ATP2A2, CSPP1, GDI1, CTNS, ADSL, XRCC2, PPIA, AMBP, PYCARD, NIT2, RGS2, KRTAP12-2, SUMO1, SEMA3C, PLA2G12B, MEF2A, FSCN3, IFI16, GNB5, IL27, TBC1D20, NID1, PEX3, FBXO31, ANXA1, CHD7, KIF1C, SRI, ZC3HAV1, PPP1R9B, PSMC4, RAB22A, RIGI, CHST3, CCRL2, ARIH1, EHD2, GATA2, RGS16, ADAM23, THBS4, DDX3X, PIGQ, SERPIND1, GATA4, SERPINE1, DHCR7, KLRD1, PRKAG2, GNG10, ITPK1, RPS11, RAP1A, STK38L, TSC2, ALMS1, CPAP, YIPF2, SMARCA2, RGN, POLR2F, IQSEC2, TRAF7, VCL, SLC39A11, TOMM20, SRD5A1, GFPT1, TRPM2, XK, PSMD12, SEC24D, POLR1C, F2RL3, LIG4, FGD4, RPL41, TRPV4, PQBP1, FANCG, KIF11, GALC, NAGA, GREM1, ATM, GABPA, TCF3, ZNF335, COL7A1, COL4A1, LAMA2, RIPK1, CLDN23, FGF2, CTTN, ATP2B4, GRN, HOXD13, DYNC2H1, VANGL2, PSMB2, PLA2G2D, NR1H4, DNAJB13, MYC, ICAM1, TAL1, SLC1A3, INPP1, IL16, NLGN2, DNAJC5, CNOT3, NR1H2, ANLN, NCK1, HSP90AB1, TGFB3, AKT1, SLC25A11, PSME2, NFIX, FKBP4, ADIPOR1, SSTR2, IMPDH1, SLC12A2, FER, POLD1, CYP4F12, RAD51, TNFAIP3, FUT7, CD28, PLOD1, MRPS28, NLN, LMOD3, TAPBP, ARHGAP1, NUBP1, MST1, NEDD4L, PLS1, PCDH19, UNC5B, TSPAN4, G6PC3, TNC, DOCK7, HPN, FGFR4, SLC4A4, ODC1, PCSK6, TBCE, EGF, CHMP6, HOMER2, BCL3, HIF1A, CRIPT, EHD3, MSN, VEGFB, CA8, COL6A1, SLC8A3, SWAP70, LMBR1, KLRC2, NFKBIE, KLHL9, PEF1, AIF1, XPA, CCDC8, VCY, SYK, TES, FGF23, HPGD, PLD3, TOX, LRRTM2, PLK1, LEPROT, NTF3, RFX5, CBL, MAX, XRCC4, TFAP2A, GMNN, CXCL10, FTL, GNGT1, PMS1, SUV39H1, CHMP5, ENO3, HESX1, NRAS, DNAJB9, ASAH2, HMX3, MAD2L1BP, DPEP3, REN, CSTF2T, CRB3, TREX1, MAML3, PTPN22, SRP54, LIF, SLC35B4, MAPK3, CFLAR, SH3BP1, PPP2R2B, RARB, IL2RA, SLAMF8, PSEN2, IMPG2, GDPD1, SMARCA5, NPM1, TRPV6, ATP2A1, FAH, IQSEC1, SLC39A1, F8, CCL19, STX11, VPS4B, SMARCD3, DSC3, DDX54, CEP192, TNFRSF13C, PCCA, PRDX6, ST8SIA1, AP3D1, SMAD7, PITX2, SCN4B, CASP3, RAB11B, SEC24C, CCR6, HSPA6, MYOD1, DHX9, TBL2, TNP1, ALDH1B1, VIP, DYNC1H1, FOXJ1, PSMD7, KCND3, MRPS26, CAMK2G, MTM1, RPH3A, MAGED1, WFDC11, WRN, TERT, B4GALT5, KRTAP19-6, DHCR24, SLC25A42, ONECUT2, NAB2, ABCA1, DDHD1, SLC25A5, CES2, EXOSC1, COL5A1, IRF8, HYLS1, GPM6A, SOS1, TAT, SKIC2, SPIN2B, MRPS11, MMP14, NF1, ZDHHC2, RAB12, ING2, COL24A1, YWHAE, OPA1, AIPL1, MCOLN1, TMSB4X, RTN4R, PLEKHA1, RAB28, GPR68, PRNP, SLC39A8, UBE2N, PIK3C2A, C12orf57, RELN, RHOA, DVL3, ABLIM1, SLC2A8, SFRP1, NOX4, CYFIP1, HUWE1, MARS2, ANAPC4, NUMA1, RACGAP1, ANTXR1, MYOC, KRT10, NRP1, MALT1, HOXC5, CDC25C, PRDM8, TMOD1, FOXF1, ACAD9, NDUFV1, MEGF8, ITGAV, HLA-DRA, NT5E, ATAD3A, ADAMTS17, RPS6KA1, GLYATL2, MOCS1, MOV10, KRT17, CXCR4, CCL5, PRELP, DYNLL1, ZFYVE26, NUP88, CERKL, MMP21, SLC25A31, THUMPD2, GOLGA7, KIF2B, PPP2CA, PIGS, FOXH1, BCAN, FHL2, POLE, DOCK8, HLA-DRB1, CNGB1, TRIP6, MAB21L1, TOR1A, NUP153, SLC39A14, PIGO, DNAI2, IFT52, BCL10, MAN1A1, FLNA, GPHRA, TCF12, ZIC2, INPP5D, CLCF1, APOC2, TBC1D5, DPF2, EMD, HLA-E, HMGA2, NOMO3, GABRA2, COG1, MEN1, TWIST1, EDN1, DLAT, WDR26, PPARGC1B, GPC2, XYLT2, COL12A1, MECP2, MYSM1, RAB3A, PSAP, GPT, NLRP3, RREB1, MAP3K7, GCG, ITGB3, FES, SOX4, TRAF3IP2, DDX47, TLR4, F11R, CXXC1, STOML2, GPR101, EZH2, OR2AG2, ARX, LEPR, PPARG, SEMA3G, DSP, DYNC1LI1, CCNT1, CALR, SACS, TBX6, TNFSF4, OPRM1, NR2F2, GLI1, PHB1, AGXT, ATF7IP, TSEN54, UBQLN2, PDGFRB, BUB1B, DMAP1, MCOLN2, PPARD, ULK1, RPL5, NTNG1, KCNK4, BRCA2, EDA, BMP2, CALM3, ACE2, HDAC2, CNTN2, MAPK7, CKAP5, PIGR, NR3C1, WDFY3, PSMD8, PTK6, IGFBP2, USP6, SARS2, ACTG1, DUSP1, EML3, SVIL, ZMYND8, MTA1, PLAA, MIF, RNASEH1, GTF2H1, RIPK2, SHH, TIMELESS, COQ5, RAB3B, PTPN6, LTBP3, THOC3, HSPB1, GRIN2A, ABCD1, GPC3, SRD5A2, VPS13A, PDE9A, FOS, USP47, ATP2B1, GSK3A, MPL, EIF4EBP2, UBB, MVK, LMAN2L, FLOT2, RFX3, EPAS1, POMT1, MAD1L1, METTL3, UTRN, HK1, GHSR, ATP1B3, JMJD1C, EDNRB, ABTB1, TCEA1, SERPINF1, RPS6KB1, CD1A, KCNB1, SLC35B3, DNAJA1, ARCN1, ASL, INPP5E, GCH1, SHMT2, MBTPS2, DCPS, LXN, AJAP1, PDGFD, STX12, OR8D2, E2F6, SGPP1, DISC1, ENPP1, PSMB7, METTL5, PRPF8, SLC40A1, SMC3, PSMC2, CPAMD8, APP, RAB3GAP1, MRPL30, RAB8B, LRP1, PRR5, PHF20L1, SNX4, OSBPL2, RNF2, VCP, VAMP4, PEX11B, GGT1, LEF1, RB1CC1, ESR1, TNNI3K, ZC3H12A, SLC16A2, PKN2, SOCS5, PTPN23, HSPA1L, NCAPG2, GLRX5, OR2T1, TRIM28, NDFIP1, P2RX2, PTPN11, PER1, ACSL3, POT1, ASNS, CSTA, KISS1, HDAC9, HDAC4, ENSA, YPEL3, CRKL, EEF2, DNM2, AHI1, MAFF, ISG15, CASK, CBFA2T3, IL6ST, FBXW8, RIN2, ACP1, KLHL24, DLX3, RSAD1, OPA3, RRAS2, ALOX15, GAMT, BCKDHA, ALX3, FIS1, NMNAT1, PHKA2, PHGDH, GALT, ATP7B, KIF5B, PIK3R1, FGFRL1, PIK3CB, PDE6H, MAP2K7, CFAP418, SNX6, BIN1, RPL18, ALDOB, TRIB2, MAP1A, ADAM18, MCM2, TTN, PHF19, PRKCE, RYR1, YPEL5, NLRP1, SMU1, SAFB2, ERCC6, PANK2, ITPR2, NCOR2, ERN1, CCDC50, ATRN, BAG3, GOT1, ACOX3, EHMT1, ARRB2, COL13A1, CCND2, PTPRJ, STIL, PNN, PGLYRP1, TRPM4, SHARPIN, EDN2, VPS11, SLC25A4, SMARCC2, NFKB1, ELN, MYOG, OCIAD1, CHMP2A, KCND1, OGT, VAC14, FAM91A1, MYCN, SPARC, CDK8, SYCP3, B2M, ELOVL5, COLEC11, SIRT6, EXPH5, MAG, DNASE1L2, DNAJB6, TBK1, NUDT18, HGF, CDKN2B, TERF2IP, PDE4D, KRTAP9-2, ZFYVE27, ANGPT2, ZBTB7A, PIAS2, TMCO1, RP9, BDKRB2, PSMB6, KISS1R, KPNA5, GORASP2, SLC17A7, ATXN2, BMPR1A, MAF, MCTP2, WNT10B, APRT, RNASE1, PPCS, USP7, TUBA8, RP2, PSMD3, MIPEP, CXCL12, HSPA8, TPM2, DCLRE1C, BCL2, AP4M1, BCHE, HAP1, ZC3H14, ATP8B2, NDUFS3, SIL1, NUP205, SNIP1, HLA-DPB1, SIRT1, HLA-DMB, PLEK, IFT80, CYP2D6, PTCH2, ANKRD33, GPAA1, VAMP1, PHKG2, TMEM33, P2RY11, SDHB, CDK5RAP3, TNPO1, MGAT1, NPR2, PGK1, TMEM63A, CHMP4A, PECR, BMP8B, MS4A1, OPN1SW, HS6ST3, RPS29, GABRB3, RET, ITGB4, CNOT10, FOXP3, GPR156, PIGT, GNAS, ASPM, GAS2L3, HMGB1, TREM2, BBS2, UBASH3A, CCNB1, IFIH1, NFYB, ARL6IP1, PDK2, NUP93, PSMB10, PABPN1, NUP133, CDKN1C, PKLR, TPD52L1, IRX3, AGTPBP1, PLA2G6, UBTF, BMP5, EXO1, ERBB2, DDX56, HLA-F, GPC4, IL18, ANGPTL6, ROCK2, RPL18A, DTWD2, PFKFB2, CDKN2C, SYNJ1, NCOA4, CDC14C, IFNAR1, GPX1, SLC2A1, PLAC8, ALS2, SLC4A11, NUP43, DUS1L, UFC1, VAMP2, WNT1, PDE4B, IGLL1, LCOR, IVNS1ABP, CHRNE, PCDH9, CDC42, STEAP3, RSL1D1, LARS2, MMACHC, PGM5, UPF3B, SPIB, IFT57, GTF2H5, POLG2, HMGB2, SFRP2, JPH2, VPS18, SLC4A8, EIF4G2, ACACB, GANAB, KCNK10, VPS36, NUP54, SH3PXD2B, MYH3, AAAS, VASP, UQCRFS1, PIK3R2, FAAH, EIF4E, GRIN2B, HLA-G, YWHAZ, TFAP4, ENG, FADD, IL7R, RAD1, MRPS16, FH, FANCD2, ATP6V1E1, CPT1A, KIF23, PLCL2, CENPE, GRK4, GBP3, RFC4, GSTP1, WDR35, RNF125, ABCD4, USP36, IFT88, PRKAG3, IL27RA, TXNRD2, EP300, MYO5A, STK39, PATZ1, NEB, PPIB, KRTAP10-4, USP34, RELA, POF1B, ALG9, MAP2K5, PSMB4, GPT2, DECR2, CAMTA1, SIRT5, KCNK9, SMO, TEK, VPS13B, EIF2B2, PRX, CD4, NSUN2, ADIPOQ, RHOBTB2, MKLN1, PRKDC, UBE2A, CLASP1, TRIM62, FBN2, IMPACT, SERPINB2, GLI3, NOS3, NPFF, TGDS, SEMA6D, VANGL1, CD180, MRPL13, SON, GFM2, ACTB, IGF1, VAV1, TMED3, SLC25A22, TGM3, PPARA, IFNA14, MAP2, CLCNKA, EXT1, EFEMP2, RPL11, RALY, ISLR2, TRIM33, GFI1B, PSMD6, SOD1, AGTR2, AHNAK, ABCC11, PDGFB, SHOC2, COG8, TANC1, TGFBR1, SLC5A5, ARL2BP, COX15, YWHAH, SIM1, CDCA8, P2RX3, C2, BAX, HERC2, RPS17, LRRC32, EPHA4, ELOVL3, TBC1D24, SLC6A8, PFDN5, TRPC6, ENO1, SETMAR, SLC20A2, NEIL1, ADAMDEC1, RTEL1, FANCC, KIF1B, NUP62, PLCB1, TMEM107, SMN2, FKBP14, PSMC1, SLC4A1, THADA, SDHA, MED25, SCARB2, AGPAT2, POLDIP2, IL18R1, RBM8A, SND1, DHX37, VRK1, EPHB2, SMAD4, CFD, ADAM17

Column: 12920_2022_1306_MOESM3_ESM.xlsx-GO_gene_sets_used_in_the_GSEA-Unnamed_81
Caption: Additional file 3. GO and KEGG gene sets used in the GSEA
Genes (1596): CAMK2N1, NAB1, NR1H2, FBN1, BGN, DLL1, NCK2, RPS7, ARHGEF10, ICAM1, DYM, FRYL, PIGV, ACAD9, VAMP2, GCM1, POLR1D, PEX3, DRG1, UQCRFS1, CERKL, TBC1D3B, DDX6, CDC42, SNAP25, RAB5A, SLC30A1, CAT, RAB14, CLEC4C, ARHGEF10L, BCL2, USP10, RDH8, ARX, CLCN7, CST7, ARRDC3, OR51E2, ODF2L, GRIN1, NDUFS3, NFE2, SPI1, ACTG1, EPOR, EIF4G2, PDE6B, SGK3, MYOD1, HMGCL, TKT, MTF1, HFE, WARS2, ITPR3, ULBP3, EZH1, EVC, GATA3, LBR, APIP, TTLL1, HGD, CLIP1, NFYB, EDN1, TBL1XR1, OPA1, PPID, SLC2A3, ASPH, RPS19, LRPPRC, ATPAF2, INSL3, USP25, NTRK1, KIF5C, EIF4G1, KRTAP1-3, SLC12A2, KIF5B, TEAD1, SKIC2, ADNP, HIP1, BCCIP, MYH6, SH3TC2, RPS27, NR0B1, VCAM1, CLIC4, CREBBP, IMPA1, TNKS2, XK, DNASE1L3, CLN6, SVIL, MED12, QRSL1, TXNL4A, NEK2, CHRNA7, CD44, BBS1, GPR22, MAD2L2, CALM3, SUMO4, ACP5, MRPS16, DUSP1, BACE1, ALAS2, ERBB3, HMGB1, EXOC1, NEU1, IL27, NYX, ABCC9, OSGEPL1, MAPRE1, GCDH, PDLIM7, AVPI1, SDHA, CBLB, DPF2, PPP2R5B, RIPK2, TLR1, ATP2A3, SCN9A, SPRED2, GNA11, PHKG2, HERC2, ATP7A, DNAH5, RPS27L, ENPP4, FASLG, PSMB10, RASSF2, CCL21, SUSD2, DPYD, YWHAH, PCSK9, STAG2, ELN, CSDC2, TTLL4, TMEM119, CDH15, IKBKG, NXT1, RANBP3L, SMC3, SHOC2, KRT20, PEX14, IL7R, NOC3L, TRAF2, COL1A2, SH3GLB1, ALOXE3, TRPV1, CWF19L1, PPP2R3A, HLA-DPB1, CCR1, GLUD1, HOXC6, PIGM, SH2D1A, PPP2R1A, ATXN3, NDUFS2, NUP107, CASP2, CLTC, VCP, UPF3B, EPGN, PLEKHJ1, MYB, PMPCA, BCL11B, NLRP1, WAC, CAMK2B, ALPI, SMS, ZDHHC2, B4GALT1, COG7, DALRD3, PRPS1, RAB3B, NUMA1, AFF4, PTGDS, RPS4Y2, DYRK3, GPS2, RSAD2, COL12A1, DVL3, WRN, ABLIM3, HSPA8, FLNA, PFKFB2, BNIPL, SUZ12, LCMT1, MKKS, CUL7, PML, MAK, SNX5, MYO5B, LCP1, SLC10A7, POLD2, CAPN1, PDE4D, NPPA, RPL26, FXR1, KCNB1, COL2A1, IL7, CYP4F12, ADCY4, OTX2, PASK, SPG21, SRF, SEC61G, PIGA, POMGNT1, EGR1, PGM5, MRPL27, LYL1, TYSND1, ECE1, NARS2, CAND1, DRD3, FLI1, FIP1L1, ZBTB16, C14orf39, NPR1, GABRE, PLS1, PEPD, CTLA4, HS3ST2, PPP1R1B, SLIT2, LEPR, CPSF2, TRIM32, BMP7, C1GALT1, SLC45A4, TNXB, ITGB5, SLA2, PEX13, SETD1A, CDC50A, SMAD1, ZNF81, HBG2, MTNR1B, ZBTB11, DVL1, P2RY1, CLOCK, NSUN2, TUBB8, SFPQ, MRPS24, ZNF366, SUCLA2, GLDC, CCL19, NSUN5, PKN1, RAB34, RIOK2, UBE2T, LIPF, ABCA3, STAT2, ZC3H14, SQSTM1, NSD1, GSK3B, HELB, TCP1, ATP6AP1, PSMB3, PRSS8, KIAA0753, MERTK, ACTG2, MDM2, TREM2, SEMA4C, FCGR3A, CCNE2, LRRC8A, HBB, PIGT, KCNK18, CBFB, DECR1, ABCC10, HRAS, FOXJ1, TESK1, ALPP, NPM1, DNMT3B, VEGFA, SPIB, NCBP2, RABEP1, PLA2G3, ENPP1, RASGRP1, ARHGAP22, GABRD, HBG1, RPL32, DDX5, CYC1, C1QBP, SSTR3, IGLL1, NANOS1, CALB1, CHST3, GFPT1, SLC6A13, WWOX, ALMS1, MDFIC, GNA14, ERCC4, RALGPS2, AFAP1L2, UBQLN2, FOLR1, PPP1R16B, SFRP2, OR10H3, SLC22A4, PLA2G2E, CCNB2, MMP28, TRAF3, DKC1, TRNT1, CD19, PDGFRA, AKAP4, SMAD7, TBCD, ABCG1, SPHK2, NRL, PLAGL1, GALC, EPHB2, FANCG, RNASE2, RFC2, MAN2A2, OTUD6B, COL18A1, PDPK1, PAX2, PRKAR2A, RPS15A, TFDP1, ANAPC1, LIPT1, ODC1, GRIA3, CD74, F9, LARP7, PLOD1, ABHD1, FGFR3, VAPA, STAR, IKBKB, HLA-DRA, MCL1, SYT11, SIN3A, WDR74, CHSY1, GATA1, TNNT2, BARD1, SLC4A11, MCTP2, UBC, BMPR1A, FLCN, PHOX2B, TRIM8, ARG1, PTPN22, TGFB1I1, PGAM2, JMJD1C, TFAP2A, TAF11, AIFM1, DNMT3A, MAD2L1, MCM3, IQSEC2, UBE3B, NOL3, HIPK2, SLC25A23, NUP54, PRKAG3, CYP2E1, FGF21, SCUBE3, DTNA, RPL3, TMBIM1, ACADM, CHAT, EHD4, SGSH, AMOTL2, NIPBL, CD1C, MARK1, RPS18, LRRC8C, CDT1, TBX15, CST3, SIM1, HSPA1A, DPAGT1, NOX4, B3GAT3, SLC1A2, IL21R, ANGPT2, SYNE2, EIF2B2, PIK3R4, RAB6A, LMNB2, L1CAM, MAP2K1, LMBRD1, ERF, NASP, HOXB7, NDUFA1, PFN3, HMGA1, LHX5, SMPD3, BFSP2, BMP2, SLC16A2, ANKFY1, FUT8, NUSAP1, RPL24, DLST, PHKB, MEOX1, GPC3, GPR20, RFC5, COL4A1, CDKL5, RHOC, CASK, COG4, VKORC1, KRTAP5-11, PARP9, JAK2, PDK4, WNT10B, MARK2, RAD51, ECHDC1, KLK7, YWHAG, CCNF, PPARD, NCAPG2, SLC18A2, GSK3A, GJB3, PLCH2, GCKR, FECH, POLG2, FOXE3, CYB5R4, AZIN1, DHX30, PRKACB, DNAL1, IGFBP5, PIGO, ECT2, MTMR12, PCOLCE, PTPN2, TRIM37, ARHGAP21, ID2, EPHB4, FRAT2, CRELD1, POLR1B, DMPK, SLC25A11, PGM1, E4F1, PPP1CA, EDA, NHERF1, STK39, CACNB3, MRPL43, HLA-G, PDLIM1, ALDH1A1, LTF, ST13, AKT2, CASP8AP2, TP53, RTTN, SRPK1, SOX10, HEBP2, PCBP2, TAX1BP3, GGA1, NPTN, HCCS, CTR9, HESX1, WNT7A, WDR26, PPM1D, VIP, GHSR, GLI1, NFE2L2, CNOT12, NUP155, PRDM9, RARA, ABCA4, VIL1, PPP1R15B, SHCBP1, SPTLC3, TLR10, PPOX, SDC2, STIL, CYLD, RAB38, PHGDH, SAV1, NEUROD2, PCYT1A, SEMA4G, NBN, CXCL14, RAB3GAP1, APOL3, SNX14, CYB5R3, PF4, PPBP, BMP5, PLVAP, DOT1L, INS, SDHD, HDAC3, PSMD4, PIGL, KLC2, CLDN2, PKD1, MUC1, PLEKHA3, MYC, ENG, TOP3A, CYP1B1, RAB11FIP2, POFUT1, TMEM98, IRF2BP2, BCL6, NPR2, F2RL3, DEGS1, BUB1B, TBC1D7, SNPH, KCNIP3, MTMR14, PSMD2, PRKCG, ARSB, SH3PXD2B, SIRT1, HHEX, TRAF7, ISL1, SPRY2, PI16, AURKA, AMPH, ARFGAP3, LDLR, NDUFS4, MRPL9, PHEX, PIN1, SMOC1, SLC45A3, COG5, MAP3K7, EDNRB, HSF4, FOXH1, MYH7, SCNN1G, PPP5C, ATP1A1, HLA-DRB3, RABGAP1, TBC1D20, CAMK4, SMARCB1, RNF8, TCF3, YBX1, POLR2G, NR1D1, SNX10, VPS36, RYK, SHH, PLA2G10, SLC12A6, PLXNB2, ZC3H10, MCC, FBXL4, RAB3A, BRSK1, ZP3, PSMA2, GLT6D1, MNDA, EPHA4, CHEK2, PHF6, CEP290, GNRH1, MIF, MYOT, DLD, AKT3, APOBEC3C, BGLAP, TRPV2, ACSL1, SULF1, RET, TRAF6, OCRL, INPP5A, VAC14, SASH1, NDFIP1, BRAF, FGF23, GLUL, SF3B1, RPS16, CALR, GABPA, AGRN, TBCC, DNM2, POLG, IGF2R, FDFT1, PCDH12, DPP4, PFKL, ADA, MYO5A, ADAMTSL2, IFITM5, NEB, LONP2, KCNE1, HSPD1, TCF20, CD8A, SESN2, TRIO, INCENP, REST, NPHP3, SLC3A2, ADIPOR1, NOLC1, IMPDH2, GAST, JPH3, MFN2, PSMD6, MKRN3, PSEN1, TMED4, PSME2, CLASP1, PMFBP1, GSR, AKT1, KIF2B, AP1G2, RUFY3, CLDN16, PLCG1, INSR, MRPS9, HUWE1, SERPINA11, BCL3, DOCK8, NDRG4, PMAIP1, PSRC1, DAZAP1, LYPD3, SLC30A10, MPO, APOA2, ARNT, GATA2, CCDC8, FYN, PCBD2, POLH, POLR2B, KRTAP10-6, KRTAP19-7, GGCX, SEMA3A, NR4A2, IL4, SRP54, CFL2, FABP5, KIF7, BAG3, ELOVL6, SDHB, KLHDC8B, RFX5, DCC, KIAA0319, HLA-DOA, CEACAM1, PTGS1, NEK8, BRCA1, YY1, RBM4, ALCAM, RPL5, KCNJ14, MCPH1, TAL1, HADHB, IKZF3, SOS1, APC, CACNA2D3, M6PR, KLHL7, PHLDB2, ARF1, MDM4, MRAS, ERCC2, NEK9, HIF1A, COL9A1, POLB, GMNN, TSC1, TNFSF15, CNKSR2, ARL8B, ACAD11, TGFBRAP1, FABP1, KIF22, RAB28, MAP1B, IRF1, PAX7, SCARB2, DDX11, KCNAB2, NF1, MYH9, PSMC5, TNNT1, IL6, PLOD2, MAPK3, PINK1, SOX12, TMEM38B, SPO11, TNFRSF4, ATP1B2, HS6ST1, DPH1, PPP2CA, TYROBP, GSS, PIK3C2A, SLC9A4, CDK6, STK33, NPFF, PPARG, SMAD2, ARCN1, RRM2B, THBS1, DNAJC19, HCK, CDADC1, XRN1, HNMT, USP7, AKR7A2, C4BPA, SH3BP4, HEY1, LMNA, NSUN3, TBX20, EBF3, GPSM1, STC1, TBC1D9B, NF2, KLF4, CDK8, MDH1, CD209, PDGFC, PEX6, FGD6, AMFR, CTSK, HECTD1, SLC1A5, HEG1, ACOX1, GTF2H2, NPPC, ILK, SLCO4C1, USF1, AP4S1, SPSB4, HLA-B, DLX4, TOLLIP, AKR1D1, KRT6A, TMSB4X, KRAS, MST1, GALK1, TRIB3, IL12A, NUDT1, ITGA3, PFKFB4, THOC5, PDE6G, F13A1, RP9, PSMD13, ZC3H12A, LRRK2, IGFBP4, ARL3, TNF, LPIN1, IL23A, SPP1, EVC2, PPIL2, IFNA16, NPHP1, TAF9, ZBED1, SEMA5A, TGFBR2, IFIH1, PUS3, HSPB1, IL1R2, CTNNB1, COMT, PGLYRP4, NTSR1, PAXIP1, ARV1, INVS, NDUFV1, EBP, VAMP1, NNT, EHMT1, BRSK2, CLCN4, ASCC2, AGXT, FFAR1, PTK2, MAP1LC3C, CCL20, CALCOCO1, FANCM, ATP6AP2, ARMCX6, NOC2L, TGFBR3, NDUFV2, ABL1, ACTL6A, ECRG4, BIN1, PIK3C2B, DEK, ITPR1, MYOZ1, CLPB, IFT172, SNRPB, ZNF205, RNF13, RAB13, APLN, HLA-DRB1, PIK3R1, SYNJ2, SORL1, MEF2C, UCN, ATP1B1, SIRT2, LIMK1, DKK1, PSMD9, LRP5, GABRP, PAWR, TLN1, RP2, SNX3, UGDH, PAK1, CDKN1C, CHD7, CAMK2D, PARD3, RSL1D1, PGS1, SMPD1, CMTM6, NCF4, METTL3, BMPR2, XRCC2, SLC25A24, DYNC2H1, TUBG1, NUDT18, PPAT, THBS4, RPS3A, RAB11B, ZCWPW1, CASP3, SLC12A9, RPS12, PACS2, RHOQ, NOX1, ABCD1, SLC25A5, DNAJC13, LYN, NTNG1, HIVEP2, PTPRS, NKX2-6, RGN, BSCL2, PLCG2, PIK3CA, SLC24A2, NFIX, MORC1, HYCC1, HMMR, SSH1, POLE3, MBTPS1, MIPEP, EP300, IFNG, C9orf72, HDAC6, MRPL19, NOTCH4, RECK, MANEA, TBC1D24, PROKR2, RYR1, MBTPS2, TJAP1, LTBP4, USP2, DDHD1, MYL2, GRIA2, EFHC2, P2RX4, STXBP1, ERCC1, NDUFA9, ZDHHC3, PIK3CB, DNMT1, KIT, CASC3, RAD51C, XRCC1, WNT6, APOBEC3B, FZD9, VAMP3, ANXA1, FLII, PROK2, NFKB1, SBF2, RPL18A, NANOS2, EPS15, MLYCD, PTPN4, UBQLN1, KRT17, TSG101, DMXL2, HTR7, SCO2, PAK2, PRKAR2B, DFFB, ADSL, ZNF404, LIG4, PSMD12, UBTF, IGF1, TRPC1, GNG11, RBM8A, SH3KBP1, SLC6A4, NID2, TRIM46, MFAP5, ATF4, EXOSC3, FES, FBXW11, PSMA1, SLC5A3, MTRR, CAPG, CCL3L3, SCN5A, MSH2, NPC1L1, BBS9, VIM, F11R, SMARCD1, ATP6V1G1, INPP5E, MN1, RECQL5, INPP1, NR2E1, NEDD4, MME, DPYSL2, PDRG1, RAB33B, SYT7, PIGQ, TDRD9, ATRX, TTC8, SLC36A1, SLC4A4, RFWD3, POMT1, PPP2R2A, ISG15, PIWIL1, SMARCAL1, EPHX2, RPS29, FGF2, HLA-F, SFRP1, ERCC5, PEX10, OXTR, GRIN2A, KIF1B, JOSD1, RFT1, KRT16, KLRC3, WDR19, LDHA, CNTNAP1, SRI, SATB1, FCGR2B, RAB4A, GCC1, TLR9, ZDHHC9, MDH2, IFT88, SPHK1, RNF180, E2F1, FBXL13, ARC, RAD9A, TRIM68, FBXO2, PURA, CNTNAP2, PSMB7, GATA4, BID, FER, KCND3, MRPL18, SCP2, ALDH1A2, MAP3K4, ATP10D, UBE2J1, OR52B6, MOAP1, CBL, SIX4, CEACAM6, AP4E1, EFNA1, ITPKB, MAST3, PTPRJ, PRNP, FBXO22, NMB, FAT4, PKP1, JMY, SLC19A1, CAV3, HBQ1, IRX1, STEAP3, FBP1, VPS4B, ANKRD23, SRC, TACR1, SH3YL1, GLI3, HMGB2, RIPK4, PBX1, HPRT1, STX11, RELN, HINT1, BRMS1, SAMD9, KCNMB4, ATM, STXBP2, STARD13, B3GALT4, HDAC8, TBXAS1, OR1J2, DCTN1, MMP25, PAQR5, TG, NAB2, GNG5, MTHFR, MADCAM1, CAPN3, SUCLG1, NOTCH1, C5AR1, WNT1, CHKB, EFNB1, LMX1B, PTK7, MS4A1, RNF6, GAPDH, TNFSF4, COL5A1, STX16, RASA3, IL1B, IRF6, MYO7A, FANCD2, DUSP6, GUSB, SMARCAD1, GDAP1, RBPJ, APOA1, CDC6, RPL36A, GBE1, CD177, NCOA4, GNG3, KRTAP12-1, CLASP2, PLK4, GPM6A, FBXW7, CPLX1, DHODH, HCN1, IMPACT, PEX1, RARG, FANCA, TOP1, TNNI3K, GDF5, TACR3, VDR, HEBP1, HERC1, NFKB2, SDC1, LGMN, GCH1, SLC22A13, KEAP1, SAMHD1, RAPGEF1, CD36, CTTN, COL10A1, ACVR1, ERCC3, PIGY, HGF, XPC, ABCG8, FPR1, STK3, PCSK5, ATF7IP, CXCL10, EGFR, PPP3CA, SHMT2, SLC25A12, SATB2, PHB1, DCLRE1C, HTRA2, IFT52, ADAM17, SREBF1, GMPPB, SOCS5, GHRL, SLC25A3, FAH, ZNF658, MOCS3, RYR2, RHBDD2, ZCCHC4, ERGIC1, USP9X, MMP19, PHACTR2, S100A12, TRIM39, GRK1, HSPA2, AHNAK, BRCA2, CDC42EP4, FZD2, GOT2, MAPK1, F7, EZH2, NSFL1C, RAB3IL1, TNP1, CRLF3, BAK1, KGD4, CFD, DNM3, SIRT6, RPL7L1, CXCL9, IAH1, EEF2K, NIN, IRF3, EGF, VPS13C, PYCARD, RFXANK, SENP3, SIRT4, ZNF703, NFYC, DGAT2, NOTCH2, SLC44A1, ERRFI1, PSMD8, SLC29A3, PAK3, CD81, RPL18, PTEN, GGTA1, COQ5, FUCA2, GPR15LG, APOC2, PLSCR1, PRKCZ, CITED2, GTF2H5, TMEM126B, ABCF1, THOC1, RBPMS2, ETFDH, PLA2G4A, ZC3H8, FREM2, ARFIP1, TNFAIP1, LSM14A, MTSS1, CYP4V2, GFI1, PSMC1, RPS6KB1, RPL19, PSMA5, LGALS9, BCKDHB, BCORL1, SLC9A7, WIPF1, OFD1, CD40, PRKACA, SV2C, MAPK9, NXN, OR6C6, CCNT2, REN, DYSF, RANBP2, GAS2L2, CHN1, GANAB, EPB41L1, PRKCD, CNOT8, FGFRL1, ACTB, RPS28, ALS2, CEP55, PGAP1, PRG2, ZBTB40, HBA2, SP1, PLEK, NMT1, IDS, PNPT1, BAD, ALDH3A2, SGCA, ADAMTS19, RPL27, NDP, QTRT1, MTHFD1, TGFA, MAX, PTPRK, RGS2, HACE1, CHRNG, PSMB5, ENTPD5, GNAS, PSMC3, DYNLL1, ESPL1, RAC1, BST1, MED25, BAZ1B, FANCL, OXA1L, TASP1, AQP1, SFTPD, SMARCA4, DCHS1, DIAPH3, PLN, TAP1, P2RX2, LPL, TGFBR1, CELSR1, TGFB1, NOS1, IL33, MESP2, HSP90AA1, LAMA1, KIF21B, SLC4A1, SOD2, TNIK, ANKS6, SPIRE2, CCL28, LILRA5, SRY, PSMC2, LY96, GPC4, KLF10, NDUFV3, TRAPPC4, SLC11A1, FGA, VWF, FADS1, CYFIP2, BDNF, SLC6A9, AFF2, ZFP36, CCNJ, DNAJC6, APOC1, ARHGEF18, ABCA1, DNAJA3, RAP1B, ADAMTS15, SULT1A4, PSMB8, PSAP, GRIN2B, RPL15, TRPS1, GPX1, LEMD3, PUM2, ANGPT1, TGFB3, EPB42, BCL9L, UBE2A, CAB39, CRTC1, CFC1, MAB21L1, PDGFB, UCP2, SCAP, ANK1, SOX8, DHCR24, CD1E, KCNA1, COASY, MAN1B1, SH3BP2, NXF3, BRD9, SOD1, WNT3, LIF, ILF3, APP, EFEMP2, SYNE1, ACSL4, SCNN1D, CYFIP1, GBA1, BLM, YWHAZ
